Source: Rummagene, which extracts columns of genes from supplementary tables. Genes are given as human symbols even where the study used another organism, and not in the table's order.

Genes (6): MT-CO2 DUT CPT1A MT-ND3 MT-CO1 TUBA1C
Column: pone.0129378.pdf-3-Unnamed_2

Paper: PMC4466210
